Paper: PMC9843847
Source: Rummagene, which extracts columns of genes from supplementary tables. Genes are given as human symbols even where the study used another organism, and not in the table's order.

Column: 12920_2023_1432_MOESM6_ESM.xls-Sheet1-Supplementary_table_6_The_925_candidate_genes_were_used_for_differential_analysis_and_327_genes_were_found_to_have_significant_differences
Caption: correlated with module eigengenes (correlation coefficient > 0.5) were selected for subsequent analysis and 92**6**  Additional file 6. The 925 candidate genes were used for differential analysis and 327 genes were found to have significant differences
Genes (303): KIF11 CD180 METTL13 PSAT1 TGFBR3 PDGFD KLHL11 FBXO16 FOSB USP12 CCNB1 ZNF785 KIF15 MGAT3 DNAJB1 TPX2 AVIL CTSW PARS2 GLDC ZNF202 NDUFAF1 ABCD3 SH2D2A IGFALS THAP8 PDE7A IGLL5 MTFP1 F2R SMAD6 PLAAT2 TNFAIP3 PIGV CXCR4 CCNB2 RBM4B CDKN3 CST7 PNN CCNA2 GADD45A CDCA2 RNF103 FOSL2 CDC45 HJURP NAP1L5 PCLAF SYAP1 JUNB FOXM1 TNFRSF17 ZNF154 ESCO2 BHLHE22 GINS1 WHRN CCR2 RIGI PLA2G4A UBE2T FANCL FBXO43 DARS2 IRS2 TIPE2 PLK2 GZMH CD226 INHBA ZNF691 EPM2AIP1 AKR1C3 TMA16 CD69 SPC25 SHCBP1 KIF2C BTLA CD24 DUSP2 MED20 MIA TAF1A NFKBIA KCNJ2 ZNF669 MKI67 RUNX3 SAMD9L ZNF585A ZNF572 CLIC3 FEM1B USP30 ZWINT TTC16 CENPE RNF144B GIMAP8 S1PR5 PTS PNP THAP3 KLLN MAFF DTL NKG7 AKAP5 MZB1 TSPOAP1 E2F8 CTSG MGAT4A MAP3K8 B3GNT7 KRT23 ID1 PDE2A CARD6 TMC6 NAPEPLD ASPM DUSP1 RBM12B TRIM13 BTG3 JUN C9orf40 CD160 TNFSF14 MRM1 TNFRSF12A TAMALIN ZNF268 OIP5 DDIT4 PDE4B UBE2C GABARAPL1 ZNF600 METRNL NUP43 HNRNPU PDE4D CEP55 CREBRF JCHAIN FGFBP2 IL2RB EDN2 AGAP1 AVPI1 GZMB SPDL1 IL18RAP RRM2 LPAR1 WNT11 ERCC4 TLR10 CD3G C1orf21 ZNF331 TOP2A KCTD21 C2orf42 KMO BCDIN3D KIFC1 MOSPD2 SMKR1 HOXA5 BHLHE40 MED17 PPP2R2B KIF14 RUBCNL IFNAR1 BPTF CEBPE PTPRO RAD51 NR4A2 POLQ APAF1 ZNF234 KLRF1 PTGDS THAP2 C18orf54 EVA1C PLK1 CISH RMI1 JRKL ZNF623 DHRS9 TRMT13 TTK RAB11FIP5 JOSD1 SDE2 ACKR3 TRMT1L TASL SIK1 NLRC4 TAS2R10 RGS1 AREG ESPL1 RBM38 TIFA PRF1 DCPH1 ZNF322 ID2 RIPK2 HUS1B FOS KLRD1 NEK2 IGIP BBS10 MANEA CDK1 NBPF1 AURKB FAM43A ZNF397 PMP22 SRSF1 LGR6 TYMS NABP1 CDC20 ID4 KIF13A SOD2 SMAD7 PTPRM UHRF1 TTF2 TTC9C PDZD4 PRICKLE1 RAMP1 SAMSN1 KLRC3 TROAP JDP2 TK1 GAPT KRT83 KIF23 MPV17L DTX4 DSCC1 SYF2 ZNF382 KBTBD6 DDIAS ZNF189 TOB1 CACNA2D2 SSPN PTPRS FBXO33 AKTIP DUSP6 KRCC1 SKA3 NUAK1 ZFP62 PRDM1 GOLPH3L RIC3 PRDM8 ZFP14 TNFRSF21 EXO1 BIK RAB23 BNC2 STK17A DLGAP5 PLPP6 CEP19 SLC7A5 HMMR BUB1 MPZL2 MAML2 B3GAT1 ZNF780B MELK CREM RAD54L GALNT14 FEZ1 KIF4A
